Gene lists read by software from the paper's tables and supplementary files (Rummagene). Names were converted to human gene symbols, whatever the organism studied; row order is not kept.

Genes (1333): COL11A2, LYRM9, ABCG2, CADM3, TBC1D3L, ADAM33, NGFR, RAD51AP1, MUC20, GALNT3, NEK2, C4B, EXPH5, INHBA, FNDC10, DEPDC1B, ARRDC4, ACKR4, GREM1, ROBO3, EFNA3, C11orf21, MX1, KRT34, SLC25A27, PARP9, GINS4, TMEM132B, SLC5A3, SETBP1, ANLN, PDGFRB, ZP1, DHRS13, SCHIP1, NRIP1, EGLN1, CCN5, TG, KIF20B, RBP1, SEPTIN4, OLFML3, NCAPG2, MAD2L1, MAMDC4, FEN1, TFPI2, CNTNAP2, NR1D2, STAT1, GTF2F2, TRNP1, UTP20, PTGS1, NAAA, CIMAP1B, CROCC2, PLCL1, HP, STK32B, RTP3, INPP4B, RGMA, NEDD4L, CENPM, APOD, PSG6, CABYR, MLLT11, DNA2, GMPR, TMPO, CDC45, NEO1, CBR3, TNFRSF19, GPM6B, CDK15, FOXQ1, SACK1D, MFAP4, IFI44, KCNJ2, PPP2R2C, TCEA3, OASL, NQO1, ZNF862, RHPN1, PLEKHA7, SEMA3D, CENPN, XG, CHAC1, DOCK2, CST3, IFIT2, TGFB2, AKR1B1, WASF3, FHIP1B, CLDN11, TIMM17A, SH3BP2, CCT5, PAX6, ANKRD13A, NDC1, PTX3, ABHD12B, FDFT1, FAM107B, MCM10, IQCJ-SCHIP1, MTHFR, MASP1, PCDHB7, KRT5, CX3CL1, HAUS8, NIPA2, ZBTB16, ARL4C, CALM2, TGFBI, ORC6, A2M, AMD1, ZNF175, KMO, RHEBL1, HEY2, KIF20A, ALDH2, CLSPN, TCF7L2, CHEK1, ATP8B4, MYPN, FMNL1, S1PR1, LRP12, MST1, COL4A3, HAUS7, DHFR, DNER, SLPI, TMEM100, HERC5, TSC22D3, ELN, KCNE4, ATP8B1, ZWILCH, CUBN, SYTL3, ST8SIA6, HMGCS1, PIWIL4, PLEKHB2, PPM1K, AXIN2, KIAA0586, CAP2, PIK3IP1, TOP2A, PALS1, PRR11, MKI67, CENPA, DDX39A, NATD1, FANCI, RABL2A, DCBLD2, ZWINT, MYEOV, BEX1, SP100, RIMOC1, MYOCD, FGF11, AP1S2, TMEM121B, NRROS, ALDOC, EPG5, CD177, NCEH1, PKNOX2, LPIN3, GINS2, LIPG, BUB1, FMO2, UBALD2, GLIPR1, ERFE, TDRD7, ASAP3, LYAR, PAPPA2, SLF1, C1GALT1C1, IL1A, TMEM178A, SLC25A37, MAPK7, DMPK, TMEM38B, NUP35, ANK3, CEP152, UGDH, DTL, PRR33, PTGR1, RAPGEF4, KIF15, RBBP8, RAB20, APOB, OAS2, PRPS1, AMY2B, PHLDA2, STIL, P2RY11, SLC39A8, BEX4, ARMC12, INSRR, ZBTB38, EEIG2, STC2, CHST1, TRIM21, SCFD2, FAXDC2, SCART1, HAPLN1, RND3, CCNL2, MOSPD1, ASPM, CFAP96, ZNF843, BEND5, STRIP2, MKNK2, PAK3, KIF23, TMEM26, DCUN1D3, DPP4, IMPA2, ACYP1, NUP155, SAMD11, CCDC34, TMEM106C, BRIX1, SUV39H2, PRPS2, GPR35, ASNS, SCG5, ABCC3, GGT5, AKR1C2, TPX2, DENND6B, CCNA2, CRLF1, NDRG1, ABCC9, POC1A, DAW1, KLHL3, ACAN, AURKA, SGO2, PHB1, TXLNB, HRCT1, HSPB1, TMEM51, TMT1A, BRIP1, AMIGO2, LMBRD2, XRCC2, MAP2, SERPINB2, PNRC1, SOD3, ZNF517, EPGN, GLIS1, SIGLEC15, BIRC5, C1QTNF6, JPH2, SKA1, NEGR1, TMEM237, OMD, FANCD2, IL6, INSYN2B, IGF2, CD9, BASP1, CCND2, PODNL1, SEMA3F, FLVCR2, SIAE, ASPN, RBP4, CDC25C, MIS18BP1, LRRC8C, NNT, LRRN4CL, ECM2, HAS3, KLF15, GBP4, DERL2, HOXB9, COMP, CFAP69, EDN1, CDK2, CCDC69, CSTF2, ASIC4, ZBED3, CTSS, MMS22L, STK36, TMEM91, ITGA10, CD72, NAA15, FST, QPCT, EBF1, MNMIP1, RRM1, PSG5, SPP1, CENPW, ACOX2, SMC4, ARSI, GPC6, PLS1, ADAMTS16, ERMN, FIGNL1, FH, PLS3, FDPS, ALDH1A3, AVIL, KIF11, ITGBL1, LGALS3, SELENOP, DDX10, NCKAP5, STAMBPL1, ARHGAP11A, CHRM3, MAPK11, CSE1L, PHEX, CH25H, IL34, ALDH1L2, DLGAP5, EEPD1, IL7R, ABCA4, ADGRG6, VEPH1, RIMS3, PDK1, NTRK1, TRIM14, RANBP3L, UBE2C, TMEM158, NCAPG, ASS1, PDP1, JDP2, LBH, APBB2, DRP2, PSG2, ITGA2, RAMP1, MGARP, PARP14, RTN4RL1, SLC38A3, CYP4X1, SHISA2, TRPC4, SLC26A2, TIPARP, DBF4B, IFITM10, C1R, RBL1, MEIS3, SPOCK2, C1RL, CENPQ, RAD18, PRG4, APOC1, ABCA9, ANGPTL4, LGR4, SPAG5, C3, MTFR2, PIK3R1, RARA, LYPD1, CHST15, CHML, SESN2, TROAP, GCNT2, SIX1, HR, MND1, SYT12, PHGDH, KIF26B, EVI2A, CCL26, EIF2AK2, SSC5D, AMTN, EVI2B, FGF14, MALT1, PIK3C2B, KRTAP1-5, MYCBPAP, UBA6, TGIF2, TTK, RAD1, SUSD2, PSG4, PER1, CCN3, BLM, NUF2, FNBP1L, HMGB3, WSB1, ATP10D, LBP, NRCAM, ATP1B3, EME1, MELK, HMMR, SYN2, NDC80, PEX5L, LRIG3, PLXND1, ADAM9, GJC2, CA9, POMK, IFI35, CARS1, PPA2, LRRC2, C4A, TSPAN18, TRIP13, MRPS24, IFITM1, SKA3, BUB1B, PCDHB6, MRPL36, IFI6, ATP13A3, PTPRH, GPD1, REPS2, MMP7, AGT, ABCA6, TSPAN13, PLAU, MFAP5, CDC25A, LYPD6, C9orf40, NPIPA9, C7, MXI1, NT5E, TEX11, CEP55, POLA1, B3GALT2, KCNAB1, PLK4, TFEC, ADAMTS10, MCM6, INHBB, CRIP2, BEST1, AKR1C3, EFHD1, GSTM3, ASIC3, ELANE, MSMO1, EDNRB, CMTM8, KPNA2, CDC6, AP1M2, PHKA1, GLA, CDKN1C, TRIM45, SERPINA1, LACTB, NCAPD3, IL17RE, DKK1, RASSF5, BTG1, SLC4A4, CACNG6, GAP43, PCK2, PDCD4, SH2D5, WDR62, SEMA3A, ARHGAP18, ST3GAL6, BRCA1, LYN, DRAM1, PBK, BOC, PSG9, PLEKHS1, RNF182, LRRC37A3, GDAP1L1, LPAR6, KNL1, SPAG1, ADRA1B, MUC1, SMS, UNC5B, ERRFI1, ESM1, ADSS1, COL28A1, FAT4, ANGPT4, HJURP, GAS2L2, SLC2A1, TBX15, C3orf52, NR2F1, TPD52L1, CDCA8, E2F8, FAR2, DLX1, IL33, PPP4R4, GCNT1, ARHGAP6, FBXO5, NCF2, PDE1A, KCNE3, FRMD6, COL11A1, AMH, RIPOR2, LARGE1, PSME2, CDH6, MCM4, CENPF, LMF1, WWOX, ANKRD35, RGS4, FAM162A, UBE2S, LPCAT2, FOXS1, DEK, SHROOM2, YPEL2, CDCA5, DDIAS, ENO1, POLN, CCDC154, GPAT3, SYT8, IQCN, PROCR, TSPOAP1, TNXB, PAPPA, FBXL5, FMN1, NPIPB4, PCNA, ARVCF, TRIM37, OGFRL1, HERPUD1, MMP11, DIAPH3, CFD, F2RL2, AMPH, NPTX1, POFUT4, CDCA7L, MASTL, TMEM119, CHAC2, OAS3, AFG2A, SUSD1, SOAT1, ITPR2, PCLAF, ATP6V1A, LAMA2, DEPDC1, MZT1, AP1S3, DIRAS1, MMP19, TPMT, KCNK15, DLX2, SYBU, HACD1, SPC25, TMEM97, PTPRN, THBD, ERV3-1, CPNE7, GCKR, TENM2, IL11, AUNIP, FBXO43, INHBE, MMP1, SLC27A3, FAM8A1, SCARF1, ADAMTS13, CDK18, POLQ, AOC3, CPA3, CCDC77, UGT1A8, COL14A1, CACNA1G, CGB8, APOE, FCGRT, IVNS1ABP, PLCXD2, CKAP2, GYS1, TESPA1, PHKG1, CCNB1, BDKRB1, KIF14, GPR146, DUSP23, PSMB9, KLHDC1, CDC42EP5, ACVR2A, STAC3, CYLD, KCTD15, EXO1, PLIN4, IDO1, CTSL, CYP27A1, FAM20A, CRABP2, CKS1B, SULT1A1, CSTA, IL26, EGF, CIP2A, BTG2, ZBED11, PHLDA1, ROS1, CHST2, RABL2B, IFIT3, PRIM2, RHCE, TXNIP, SEC31B, FANCB, UNC13D, HAT1, IP6K3, ADGRL4, IDUA, AFAP1L1, CCR10, RXFP1, DEPP1, CDON, RACGAP1, DPT, MAOA, CLEC2D, BST2, CD248, ARL6IP1, C1QTNF1, FGF1, MAFB, KLHDC7B, NUSAP1, MCC, KCNG1, HSP90AA1, HTRA1, BRCA2, BPIFB4, EPHB1, WDR70, ANP32E, HYLS1, ISG15, SDC1, TBC1D10C, INPP5B, GNG11, HBEGF, ZNF395, SLC28A3, MFGE8, GLRX, PLAC9, CDCA7, SKP2, CKAP2L, ADH1B, DPEP1, PCDH1, BMF, RNF122, DGKB, FOSL1, CDC50B, MLKL, RNF144B, CCBE1, MX2, CKS2, BMAL2, ADM, NCAPH, HSPD1, FMOD, PPL, BMP1, PSG1, KIF6, ACVR1C, LRRC75B, RASD1, ADGRL3, OGT, C5orf22, CAMK4, HSBP1, GALNT5, EFNA1, FOXO1, TAMALIN, SAMD9, C1QL1, ACTA2, TNS2, CAPS, APLN, KCNB1, C11orf87, DTX4, NPIPA5, NOG, SLC29A2, NPIPA1, CENPK, ACE, C8orf88, MFNG, SMURF2, SEC14L2, BMP2, EZR, UBE2T, CCN4, LOC122539214, PSAT1, CYP2E1, UHMK1, ELOVL6, OXCT1, GTSE1, UBASH3B, COXFA4L2, THBS3, NOXA1, IPO5, METAP1, MOK, PARM1, WNT7B, WARS1, MCOLN2, TRPM2, OAS1, LIF, NUP205, GOLGA8N, TBX19, CD4, PLIN1, SPARCL1, SERPINA5, TNFRSF10A, DCN, TMEM255B, CD55, ERBIN, FMN2, ARHGEF28, BCL2L11, CDKN3, SESN3, OLR1, PLXNB1, HIPK3, ALPL, KNTC1, HMGCR, ZNF425, CILP, ZFP91, LSP1, HSD11B1, MCM8, SORCS2, DBF4, SLC6A9, INMT, RDH13, BDNF, CCND1, KCNT2, NNMT, ZNF160, LSAMP, CCDC15, IBSP, CD163L1, ERBB3, SAMD12, CMTM3, PRKX, TYMS, RTN4RL2, ANKRD24, DDX60L, S100A10, LFNG, COL6A3, SERPINF1, FOLR3, RAB3B, PPP1R3C, NGF, CPAP, SNCA, RFX5, PPFIA4, DOCK10, GNPTAB, RFC2, PDCD1LG2, IL6R, CDCA2, ANO2, ROBO2, APOBEC3B, SH2D4A, PTK2B, C5AR2, GRIA1, APOL4, TTC33, DOK3, GXYLT2, CLEC3B, CHRM2, NPR3, IL18R1, ZNF467, TMT1B, PIM1, ORC1, MTMR2, DNAH11, CHRDL1, RIGI, GOLGA8A, TIMP1, MARCHF3, TCAF2, ATAD2, BUB3, PARPBP, UCN, EFEMP2, VCAM1, SORBS2, SPC24, BIRC3, DDX60, PLEKHG2, RORB, DEF6, RGS20, C5AR1, SMIM29, LAPTM4B, CILP2, LIN9, LRRC56, ACSM5, LTF, DNAH1, GDNF, HSPA8, FAM131B, PSME1, GAS2L3, WDHD1, LARP4, TNFRSF11A, SVIP, KCNJ8, GINS3, PLPP3, GLI1, BTC, SAXO4, COL6A6, FNDC1, RFWD3, RRM2, FOXI1, CCDC102B, CEP128, B3GALT1, GAS1, CENPL, MFAP2, PTGFR, RNF215, UBAP1L, MMP16, KBTBD8, PLA2G4A, C1S, H2AX, CLTCL1, AK5, IGFBP3, NDNF, CDK1, SRPK1, SPAG4, SHCBP1, RALGPS2, KCNIP3, SOBP, ZDHHC2, C5orf34, FIBIN, DDIT4L, LNX1, ENO2, MMP28, DMGDH, DCK, DLX6, PSMC3IP, DYNC2I1, NEMP1, STMN1, EPHA5, DLX3, AK4, ASAH2B, MIOX, COL21A1, AP1G2, STYK1, GTF2IRD2, CXXC5, CORO2B, RFC3, LY6K, SPDL1, EVA1A, PDE4B, IFI44L, BRINP1, ALS2CL, LAMC2, ISLR, PSD2, FAM111B, RASGRP3, IGFBP2, TMEM62, PLSCR4, HERC6, CTH, NCR3LG1, ANKZF1, FSTL3, FIRRM, DOK5, GMNN, CENPH, IDI1, POU3F3, TUBA1B, CCNB2, KIFC1, PFKFB4, NANOS1, WFDC3, CCDC180, FYB1, STK26, USP18, UAP1, TMEM156, NOL3, IL1R2, SPRY2, CHI3L2, PPP1R3G, ZC3H6, PRSS27, ETV1, ACKR1, RARB, KY, TFAP2E, CKAP5, RBM24, SLC2A5, XAF1, CYTIP, ALDOA, PNP, ZDHHC1, CNRIP1, NXNL2, CYP27C1, LRG1, KIF4A, SLC6A8, ADAMTS12, RTP4, PODXL, GDF15, DCLK1, H2AZ1, SCUBE1, OSBPL10, PRCD, SCNN1A, ACAT2, CORO1C, CIRBP, CENPI, HSPH1, PTPRU, MICB, PRDM8, ADM2, MYBL1, CYP19A1, SYT14, CENPE, IFIT1, ALOX5AP, MOB1B, EPB41L4B, MGAM, DUSP10, NR3C2, TNFRSF11B, EIF4E, LYPD6B, CSAD, RAI14, LDLRAD2, CD82, COL15A1, PGM1, RAB27B, NPAS2, TMEM64, ERCC6L, AKNA, B4GALNT1, HERC4, RGCC, PILRA, TNIP3, ARHGAP26, RNF130, POU6F1, P4HA2, ATAD5, DGAT2, NET1, EIF5A2, ANO3, FRZB, NEDD1, CENPU, HSPB7, FGR, RIPK4, ZNF608, RNF217, FGF5, FGF2, CCDC40, PRICKLE2, RGS11, ROR2, DUSP4, PNPLA3, TTPA, KIF2C, TNFSF9, IL20RB, MATCAP1, DISP2, NEIL3, CPNE8, FKBP5, STARD4, CDCA3, PTGER2, PPAT, DKK3, IL1B, THAP8, KNSTRN, SAA1, PCDH10, TYMP, CPS1, ECT2, SLC4A8, GDPD3, LRRN3, BNIP3, RFC5, SCUBE3, SMC2, KIF18A, G3BP1, ZNF846, UGCG, SCN3A, BPI, MAN1C1, TREX2, PLK2, CUL4B, SUPT16H, BORA, COL8A1, TTLL3, CCDC80, C6, PTN, F2R, GPT2, LYPD3, BST1, TDRD6, TM4SF1, IL16, RASL10B, TNNT3, STON2, TIMP4, SRGN, PKIA, E2F7, ZG16B, PLPP4, MAP6, GGH, IQGAP3, ZNF367, HAPLN3, KANK1, SPHK1, RSAD2, CCDC159, CPED1, DAAM2, DLX5, PTTG1, CYGB, TMEM59L, MECOM, SGO1, ARMC9, DDIT4, COLEC12, MYCT1, GPD2, GINS1, RNF112, FRMD5, CD274, YPEL4, ABCB6, ADAMTS7, SLC7A14, COL5A3, PAQR6, IFIH1, SEZ6L2, SLA, ALOX15B, EPHB6, PHLDA3, SMAGP, ACSL4, ESCO2, CYBRD1, TNFSF14, SLCO2A1, KLHL13, NPY2R, LPXN, IGFBP5, HGF, SKA2, IL1R1, FGF21, INSIG1, RCOR2, DIO2, SLC45A1, ANXA10, ADGRA2, GJC1, PIGZ, POLE2, CYP4B1, ATP1A2, SGK1, TRIB3, CISH, SERPING1, ACP7, COL4A4, CYP2R1, CENPO, LDAF1, CCDC188, DIXDC1, EGR2
Column: 12863_2022_1027_MOESM2_ESM.xlsx-AvsB-gene_id
Caption: analysis was performed for each two comparison groups separately with biological replicates using the DESeq**2**  Additional file 2

Genes (1331): PNRC1, XAF1, SYTL3, BEX4, GINS2, HAPLN3, ABCA6, CDC50B, PLK2, EME1, DOCK10, EFEMP2, BPIFB4, PPP2R2C, ZWINT, SEMA3A, GPC6, CYBRD1, COL5A3, ABCC3, HSBP1, PALS1, CSTA, CCDC40, COL28A1, NEMP1, PRIM2, PLEKHS1, AKNA, CAMK4, PKIA, ENO2, TGFBI, NOXA1, EIF2AK2, GMPR, NEK2, BOC, CPA3, DLGAP5, NAAA, ZBED11, NCEH1, SIX1, CCDC69, GLIPR1, IL7R, ARMC12, ERBIN, RAMP1, ARRDC4, CYP4X1, SAMD11, CACNG6, H2AZ1, BST2, DLX5, PTX3, PPP1R3C, FANCD2, ITGA2, PHGDH, CDCA7, LRP12, HEY2, ZNF608, NUSAP1, MUC20, KIF23, TROAP, DPT, UHMK1, PDE4B, EFNA3, SPRY2, PCK2, EEIG2, OSBPL10, CILP, SACK1D, COXFA4L2, TNS2, WASF3, PRKX, ACKR4, ADAMTS13, MECOM, PLS3, BPI, CTH, SERPINA5, SEC31B, NDC80, UBE2C, TCEA3, ASNS, BIRC3, CYP27A1, CYP19A1, DNAH1, AVIL, SULT1A1, RALGPS2, IL17RE, WSB1, ARHGAP6, TMEM100, KIF15, NUP35, DRP2, AP1S3, SETBP1, PLIN4, RABL2A, SERPING1, DLX3, IFITM10, LIN9, PPP1R3G, STYK1, TREX2, SLC45A1, TNFRSF19, SGK1, SYN2, HBEGF, P2RY11, ZWILCH, CDC25A, ZNF846, SYBU, APOD, PRG4, CAPS, MNMIP1, OLFML3, VCAM1, NEO1, TMEM158, TMEM97, C5orf34, PLS1, WDHD1, GDPD3, CHEK1, CMTM8, ELANE, ADGRL3, C5AR2, PIGZ, PDCD1LG2, SOD3, MEIS3, JDP2, IFIH1, CLEC2D, CHRM3, EPGN, EIF4E, DLX6, CPED1, PPM1K, SLC29A2, C1R, CKAP2L, MMP28, FOXI1, METAP1, ALDH1L2, NPR3, FGF1, FMOD, RBP1, LRRC2, RSAD2, FAM162A, GPM6B, ZNF367, APOC1, A2M, DNAH11, CPAP, USP18, SEMA3F, CBR3, AXIN2, H2AX, PLEKHB2, MELK, PRDM8, DPEP1, GNPTAB, CGB8, FH, HSPB7, IDO1, ATP1B3, TGIF2, CHST15, FST, PLCL1, LRRC37A3, NGF, ZG16B, LYPD1, ANKZF1, SLA, TNNT3, GPD2, WARS1, DBF4, ARMC9, DDX39A, PARP9, PTGR1, CDC45, PSME2, CDC25C, PIK3C2B, RTN4RL1, TRIP13, RACGAP1, EBF1, PARP14, TRPC4, IFI44L, GDF15, LAMC2, NPIPA5, FRMD5, KCNJ2, COL15A1, MKNK2, ASAH2B, CILP2, IL1R1, GPR35, TMEM178A, AKR1B1, RASL10B, PTPRH, MICB, FANCB, HERC4, NDNF, NUP155, APLN, LGALS3, CDCA7L, POC1A, THAP8, STIL, FIGNL1, NET1, EEPD1, SPARCL1, NRIP1, GTF2IRD2, ARL6IP1, DEF6, ACOX2, RGS20, P4HA2, TIMP1, PIM1, HAPLN1, MTMR2, IVNS1ABP, ANO3, LYPD3, EIF5A2, LYPD6, SEC14L2, DLX2, MFAP5, BEST1, TEX11, ALOX15B, CD55, MMP1, NCAPH, NDC1, IL6R, TESPA1, SH2D4A, PIK3R1, AFG2A, LPXN, MOK, KCTD15, PTGS1, LRIG3, PPA2, PILRA, FOSL1, GDNF, KIF20B, LARGE1, ABCA4, DOCK2, IFI44, APBB2, PCLAF, PTGER2, SKA2, RNF112, C6, ADSS1, SAMD12, SLC4A8, UBALD2, ABCA9, PLIN1, RGS11, BTG2, FAM107B, PLPP4, DDX60, GPAT3, HSPA8, MLLT11, WFDC3, SUV39H2, EPHB6, IL26, GCNT2, HMGCS1, IGF2, KCNE4, KIAA0586, ANK3, STRIP2, DLX1, DMGDH, ALS2CL, IGSF9B, TYMP, STK26, BRIX1, COL14A1, ABCC9, DBF4B, PCDH1, CCL26, NTRK1, MMP7, RBM24, SPC24, ARL4C, MASP1, ADAMTS16, CCDC188, KNL1, SCHIP1, RIPOR2, MATCAP1, IFIT1, TSPAN18, GALNT3, KIF6, ADAM33, IQCJ-SCHIP1, TMEM237, TYMS, LMBRD2, CDCA5, ENO1, GCNT1, CORO1C, SPAG1, ZNF425, MST1, ZDHHC1, BUB3, C11orf87, NPIPB4, STAC3, WDR62, AMPH, KCNJ8, DTX4, CIP2A, CHRM2, RFWD3, ADGRG6, SMAGP, HAUS8, BMAL2, CKS1B, SERPINF1, CHRDL1, GPT2, PAPPA, CCNB2, IGFBP2, WNT7B, AMTN, PNPLA3, CFAP69, CCDC34, RAD51AP1, RABL2B, MCM10, DUSP23, TFAP2E, OGFRL1, TFPI2, FSTL3, TRIM37, PGM1, APOL4, RAD1, TMEM62, ZNF843, PKNOX2, TBX19, C9orf40, PSME1, RHEBL1, EGLN1, SH3BP2, ADAMTS10, SRPK1, CARS1, ECM2, HGF, LRRC56, ITPR2, ADM2, ADAM9, ITGBL1, MRPS24, COL6A3, OLR1, STMN1, VEPH1, CALM2, ERRFI1, COL4A3, CDK2, UNC5B, MFAP2, SUPT16H, SESN2, HERC5, FKBP5, IL34, SPOCK2, PTGFR, LRRN4CL, ERBB3, ALDH2, ATP8B1, FDPS, TPMT, SPAG4, PER1, TIMP4, ADRA1B, SESN3, TNFSF14, CD4, ATP1A2, COL21A1, LRRC8C, ELOVL6, PTTG1, CENPI, IL1B, CABYR, FAM8A1, GALNT5, SPAG5, GXYLT2, BIRC5, GJC2, SLC26A2, CDC6, FCGRT, ANGPT4, CSAD, DNA2, CA9, PSMB9, MKI67, FEN1, IFIT2, GNG11, SUSD2, C5AR1, IGFBP3, CORO2B, CYP4B1, ADAMTS12, SYT8, MASTL, HIPK3, RNF144B, MAFB, LACTB, NCAPG2, ABCG2, SERPINB2, STK32B, FMO2, CYP27C1, DMPK, SCN3A, ATAD5, CCND1, ANGPTL4, SCUBE1, TXNIP, APOBEC3B, DNER, MTHFR, TNXB, AOC3, SPP1, COMP, PLAU, ROBO2, LAPTM4B, CST3, CCT5, KCNE3, MX2, NCR3LG1, CENPH, ZFP91, PSG6, APOE, KNSTRN, FOXO1, FGF14, UBE2S, TENM2, ZNF862, DKK3, RND3, HJURP, C1GALT1C1, UTP20, SSC5D, ASPM, RFC3, TNFRSF11B, CD177, HSP90AA1, CHAC2, TMEM119, SLC28A3, TRIB3, CPNE7, LMF1, CCDC102B, MOSPD1, HYLS1, SMS, FNDC1, SMC4, CPNE8, TTLL3, PAQR6, MAPK11, YPEL4, ERMN, ESCO2, ASAP3, KRTAP1-5, FNBP1L, ASIC3, CENPO, CHST2, DGKB, MLKL, PDGFRB, STARD4, ROR2, PTK2B, DCN, SLC25A37, CRABP2, DIAPH3, MND1, DDX10, SLC2A1, DIRAS1, UBAP1L, KIF11, FAM131B, DDIAS, DCLK1, KLHL3, G3BP1, PLSCR4, B3GALT2, RARB, NPY2R, KCNK15, ACSL4, ORC1, OASL, LPAR6, C3orf52, TRIM14, STON2, IL1A, MMP16, CLDN11, CAP2, UAP1, MOB1B, NR3C2, FDFT1, NDRG1, RORB, CCDC180, MAOA, CENPW, PAK3, CYTIP, AP1S2, ASPN, SLC25A27, DKK1, UGDH, DUSP10, IPO5, LNX1, NR1D2, KCNIP3, GINS4, CLEC3B, CLTCL1, C4B, NRROS, RIMS3, PSG4, MYBL1, NATD1, ISG15, BORA, GRIA1, BLM, DISP2, KMO, CKAP2, GAS2L2, RFX5, HAS3, CISH, ADGRL4, KIF26B, KIF4A, CENPL, GGT5, ETV1, TSC22D3, TMT1A, OAS2, CXXC5, ITGA10, CDCA2, IGFBP5, RBL1, SCARF1, ERFE, TMT1B, GJC1, TTC33, POLA1, CDC42EP5, NXNL2, MAN1C1, SDC1, SKA3, BEX1, SEMA3D, OGT, PFKFB4, NEDD1, MIS18BP1, EPHA5, ACYP1, CDKN1C, HERPUD1, RNF217, CDH6, TMEM64, EFNA1, PLPP3, CENPA, FGF2, RASGRP3, ZNF517, INSIG1, PSMC3IP, IFI6, PCDH10, ATP6V1A, FGF5, AKR1C3, BUB1B, RTP4, SLC6A9, PDK1, RIPK4, CFD, XG, EPB41L4B, RFC5, HSPB1, SLC5A3, KLHDC1, IL20RB, SCNN1A, ARVCF, ALDOC, FBXL5, SUSD1, SCG5, TBC1D10C, PSG9, C1QL1, TRIM21, CHAC1, ACAT2, SLC38A3, CCN5, IFIT3, ISLR, KBTBD8, PRPS2, PRPS1, DIO2, RIGI, CADM3, CEP128, MT-ND6, TIPARP, UCN, ZBTB38, TSPAN13, CACNA1G, COLEC12, JPH2, STAMBPL1, CD248, EVA1A, GMNN, SLCO2A1, TIMM17A, RRM2, BRCA1, TRIM45, TMEM38B, CDON, MMS22L, TTPA, PNP, FHIP1B, FAR2, INPP4B, CCND2, IMPA2, TAMALIN, KCNAB1, AMD1, PHLDA1, SKA1, CDK18, CEP55, PHKG1, GAS1, NPAS2, PPAT, SGO1, BASP1, ACKR1, POU3F3, TOP2A, TRNP1, ACSM5, PDCD4, MCM8, MFNG, PIWIL4, HSPH1, C11orf21, TMEM91, ZNF395, KLHDC7B, ERV3-1, NEGR1, CD163L1, FBXO43, POU6F1, LYPD6B, ZBTB16, IL11, CDCA8, INHBA, F2RL2, CHST1, DOK5, MYCBPAP, MFGE8, CSE1L, APOB, COL11A1, IDUA, MIOX, DGAT2, LY6K, BST1, RIMOC1, AKR1C2, GPR146, ALPL, PHB1, BRINP1, ZDHHC2, PARM1, BDNF, ACP7, FMN1, TCF7L2, PPL, ALOX5AP, SYT12, ADM, CD82, ANKRD24, MYPN, MRPL36, TMEM121B, REPS2, SCUBE3, POMK, MXI1, INSYN2B, DEPDC1B, KRT5, ACE, C1QTNF1, ASIC4, SCART1, E2F7, C1QTNF6, FNDC10, NRCAM, SP100, CTSS, SERPINA1, CEP152, PLEKHA7, RAB20, EGF, CCDC159, ZNF175, PTN, TPX2, KY, MCM4, STK36, E2F8, PHLDA3, EFHD1, EPHB1, NT5E, BMP2, CCDC154, UGCG, MGARP, ORC6, CLSPN, CTSL, TGFB2, RASSF5, PLEKHG2, MALT1, DYNC2I1, ZNF117, PCNA, GGH, ADH1B, CUBN, CCR10, LARP4, RNF122, CCDC77, FIRRM, C7, KIFC1, PDE1A, PSG1, CYGB, IDI1, GBP4, RTN4RL2, RCOR2, THBS3, HR, FANCI, CENPE, PHEX, CD72, FMNL1, CROCC2, SMURF2, EDNRB, SCFD2, PRR33, HAT1, SORCS2, SLC4A4, ARHGAP11A, RARA, HAUS7, TFEC, NPIPA1, UBASH3B, MMP19, MAP6, NOG, DEPDC1, EVI2B, CYLD, PHLDA2, SLC2A5, PLA2G4A, SELENOP, AFAP1L1, NCAPD3, GINS3, CD9, MGAM, CCNL2, DCUN1D3, SPC25, BUB1, SAXO4, THBD, INMT, ADGRA2, NUP205, CDK1, ST8SIA6, ARHGAP18, TMEM156, TMEM26, AGT, HMGCR, KIF18A, RASD1, RNF130, C8orf88, KLF15, WDR70, NEIL3, CX3CL1, MYCT1, COL11A2, SRGN, TNFRSF11A, ELN, MX1, FIBIN, CKAP5, UBE2T, MCC, CMTM3, ANO2, NANOS1, PCDHB6, LSAMP, HTRA1, ZNF160, FGR, NGFR, ACVR1C, CCDC80, NAA15, LRRN3, SLC27A3, MUC1, SGO2, ASS1, NPTX1, HMMR, PODNL1, KRT34, DDX60L, ARHGAP26, BCL2L11, BMF, CDKN3, PRR11, RAB3B, ZNF467, TDRD7, MAD2L1, LBP, BRCA2, TNIP3, IFI35, PLK4, TMEM106C, SYT14, CHI3L2, POLQ, FLVCR2, PSD2, GLI1, CD274, XRCC2, OAS1, GOLGA8N, ECT2, SMIM29, KIF2C, IQCN, CENPF, KCNB1, RGCC, LYRM9, ANKRD35, MAMDC4, IQGAP3, CCN4, ROBO3, SOAT1, CFAP96, ALDH1A3, S1PR1, FGF21, TG, CSTF2, MTFR2, FOLR3, RTP3, RDH13, DHRS13, HOXB9, CYP2R1, PRCD, GAP43, OAS3, PBK, SAMD9, BTC, PODXL, RAI14, LIF, KIF14, C1S, TBC1D3L, IL16, TCAF2, AK4, TRPM2, TPD52L1, DCK, ALDOA, CIMAP1B, ATP10D, HMGB3, CCNA2, KNTC1, SIGLEC15, NCAPG, IL1R2, EZR, NQO1, STC2, PEX5L, LAMA2, TMEM59L, INHBB, SOBP, NNT, GDAP1L1, IFITM1, ESM1, FAM111B, CKS2, MFAP4, WWOX, IBSP, ZC3H6, SVIP, GAS2L3, NIPA2, PLAC9, S100A10, AMH, HSD11B1, EXO1, PLXND1, LSP1, AMIGO2, FAXDC2, FAM20A, TMEM51, COL4A4, HRCT1, PLXNB1, PHKA1, PPP4R4, RAB27B, SH2D5, FOXQ1, DHFR, DCBLD2, LRRC75B, CDK15, RRM1, INSRR, DTL, SIAE, HERC6, CENPM, SHROOM2, DENND6B, HSPD1, TUBA1B, GLA, LBH, UGT1A8, GOLGA8A, LYN, DRAM1, AUNIP, PTPRU, MAPK7, B4GALNT1, EGR2, UBA6, NNMT, EDN1, OMD, LPCAT2, KCNT2, ST3GAL6, SLF1, CDCA3, DOK3, ZP1, LFNG, DDIT4L, C4A, SPHK1, AP1G2, FYB1, LDAF1, CRIP2, RHPN1, SAA1, RBBP8, LRG1, UNC13D, COL8A1, PARPBP, QPCT, RHCE, IL18R1, SORBS2, NEDD4L, AMY2B, CIRBP, DUSP4, EXPH5, GTSE1, POFUT4, TMPO, EPG5, ATP8B4, C3, PRICKLE2, PRSS27, DEPP1, KANK1, ARHGEF28, ZBED3, GTF2F2, PLCXD2, CENPN, YPEL2, RGS4, PSG5, LGR4, RBP4, FGF11, GPD1, CUL4B, CNTNAP2, PDP1, SHISA2, KPNA2, AK5, SLC39A8, MYOCD, CENPK, LIPG, SLC6A8, CCBE1, CCDC15, NCKAP5, ANP32E, TMEM255B, ANLN, IL33, KIF20A, ROS1, BNIP3, SLC7A14, BTG1, DPP4, STAT1, C5orf22, LDLRAD2, TDRD6, FAT4, TBX15, CPS1, SNCA, KLHL13, ERCC6L, GSTM3, LYAR, DERL2, TXLNB, TTK, FRMD6, NCF2, TSPOAP1, F2R, BDKRB1, PTPRN, RNF215, ABCB6, GINS1, LTF, ACTA2, OXCT1, CNRIP1, CENPU, BRIP1, INHBE, ACAN, DEK, COL6A6, SHCBP1, KCNG1, PIK3IP1, RAPGEF4, AURKA, PAX6, RAD18, MSMO1, EVI2A, HACD1, GYS1, SEZ6L2, PCDHB7, NOL3, MMP11, ATP13A3, TNFSF9, LPIN3, FOXS1, ANXA10, GCKR, BMP1, IL6, SPDL1, MCM6, POLE2, IP6K3, MZT1, GLRX, PROCR, TNFRSF10A, GLIS1, CRLF1, FBXO5, MYEOV, RFC2, RANBP3L, RXFP1, NR2F1, DAAM2, PSG2, ARSI, DIXDC1, B3GALT1, PPFIA4, SMC2, AP1M2, PSAT1, DDIT4, HP, SLPI, CENPQ, BEND5, ADAMTS7, PAPPA2, NUF2, MCOLN2, CHML, CYP2E1, FMN2, DAW1, ABHD12B, SKP2, INPP5B, CH25H, TM4SF1, C1RL, RNF182, TMEM132B, RGMA, ATAD2, GREM1, ANKRD13A, FRZB, MAP2, CCNB1, ACVR2A, POLN
Column: 12863_2022_1027_MOESM2_ESM.xlsx-AvsB-gene_name
Caption: analysis was performed for each two comparison groups separately with biological replicates using the DESeq**2**  Additional file 2

Genes (82): F2R, PTGER2, TMEM130, SERPINF1, ACAN, ABCA8, DDIT4L, PCK2, PRG4, SLC38A4, MYO7B, SNAI1, TGM2, C7, HR, ACKR1, OLFML2A, PROS1, AKAP12, PAMR1, BCL3, NXN, HGF, INSRR, MAP2, PTGFR, JAG1, KRT18, SYT7, C3, ABCA9, AXIN2, PSG5, TUB, KLHDC7B, SVEP1, SYNE2, TSPAN18, SMYD3, ADARB1, FOXD1, PC, BST1, PLXNA2, LAMA1, COL14A1, CD302, SCUBE3, IGFBP2, IER5L, RASD1, COL4A5, SNED1, MSC, DAPK2, FLVCR2, TIMP4, NPR3, CPM, TNS3, GK5, IKZF2, NGFR, ADRA1B, P2RY6, EMP1, FIBCD1, TENM4, RPL26, RANBP3L, NID1, TNFAIP2, AVEN, APBB2, PDGFA, FKBP5, ZBTB16, NAV2, TMEM158, RAB27B, TBC1D8, VEGFA
Column: 12863_2022_1027_MOESM2_ESM.xlsx-BvsC-gene_id; 12863_2022_1027_MOESM2_ESM.xlsx-BvsC-gene_name
Caption: analysis was performed for each two comparison groups separately with biological replicates using the DESeq**2**  Additional file 2

Genes (197): FMO3, DKK1, FRMPD4, PDCD1LG2, EPHB2, AFF3, POSTN, SCD5, ZMYND15, TMEM176A, ID1, SYNC, LOC102724560, CACNG7, PLXNB1, TNFSF14, HAS2, TMEM130, CORIN, PLAAT3, SLC45A1, TNFAIP2, CEBPD, SLC38A4, INMT, ECH1, ICAM1, COL11A1, VMO1, TNS1, CYGB, SCD, TENM4, QNG1, KCNJ6, PLIN1, HMCN1, MGP, ANKRD1, EFNA1, CXCL16, HCN2, HAPLN3, MT1X, HHIP, NR2F1, RAMP1, SLC7A11, CENPV, PLXNA2, SEMA6B, NREP, LRG1, AKR1C1, SERPINF1, MYO7B, IGFBP2, TMEM59L, FHOD3, C1QL1, PTGES, PTK2B, GREM1, KCNK2, PLIN2, NGFR, ARMC9, SEMA3A, APOL3, RTL6, TCEA1, ABCA7, TGM2, LRRC8C, GALNT15, ABCC9, SYT7, C7, GRIA1, ADAM12, DPP4, ZNF281, EYA2, APOB, FSD1, PKNOX2, TNFSF12, DAPK2, TNFRSF19, FGF14, CXCL12, CSPG4, IRF2BPL, ADAMTS14, BEST1, RASD1, GPAT2, DGKB, ZNF773, CD74, CYP1B1, DDIT4L, FABP4, INSRR, CCDC69, TMOD1, RALA, BAIAP2L1, HR, PRG4, OLFML2A, SLC7A14, HHIPL1, CYP4B1, PRKG2, ITGA8, SESN3, ADGRF5, SOD3, KCNIP3, FIBIN, TXNDC12, ANGPTL4, LHFPL2, IMPA2, TFPI2, LRRC37A3, SOBP, PREX1, SHISAL1, VEGFA, TRARG1, MT2A, NRXN3, DLX3, ANK3, CACNG8, SAMD11, ADARB1, KAZALD1, ACAN, NPAS1, PTPRU, EFHD1, SLC35F2, PTGIS, ACADVL, HPSE, ANKRD10, ARHGAP44, COL4A5, KIF26B, FBLN1, SERPING1, LRRC15, PC, GALNT6, PDK4, COQ8A, GPR153, CCPG1, ACSM5, HES4, CAMK2N1, LBP, SYT12, ABCA1, SMOC1, FGD4, CLDN11, ST3GAL6, CLU, NAALAD2, PDGFC, APOD, TSPAN18, CIDEC, SUSD2, PLIN4, PTGER2, SAA1, SERINC2, TENM2, CFAP44, MT1E, HMGA1, PIK3C2B, BPIFB4, PLA2R1, NXN, PLEKHA6, TNFRSF21, FLVCR2, KLF4, CDH3, MOCOS, SCUBE3
Column: 12863_2022_1027_MOESM2_ESM.xlsx-CvsD-gene_id
Caption: analysis was performed for each two comparison groups separately with biological replicates using the DESeq**2**  Additional file 2

Genes (196): PRG4, CORIN, CFAP44, ITGA8, IGFBP2, MYO7B, PRKG2, ADAM12, ZMYND15, FMO3, C1QL1, PC, TFPI2, AFF3, GPAT2, ARMC9, GALNT15, LHFPL2, EYA2, SMOC1, NRXN3, FGF14, VEGFA, CDH3, MGP, HMCN1, MOCOS, DLX3, FIBIN, DDIT4L, KIF26B, DAPK2, OLFML2A, CEBPD, PTGIS, SOBP, COL4A5, APOD, TCEA1, SEMA3A, SLC45A1, SAMD11, TNFSF12, ANKRD10, ACSM5, HCN2, MT1X, POSTN, PIK3C2B, COQ8A, HAS2, BAIAP2L1, NAALAD2, NR2F1, INMT, IRF2BPL, AKR1C1, PLIN4, HAPLN3, RASD1, TMOD1, RAMP1, TNFRSF19, PLXNB1, SCD5, CSPG4, FGD4, SEMA6B, PREX1, SYT12, CCPG1, FRMPD4, SUSD2, COL11A1, SCD, C7, IMPA2, MT2A, TXNDC12, NXN, SHISAL1, HHIPL1, PLEKHA6, ABCA7, KLF4, SCUBE3, FBLN1, SLC7A11, ECH1, EPHB2, BPIFB4, KCNK2, CAMK2N1, SESN3, SLC35F2, TMEM59L, RTL6, SERINC2, CLDN11, APOB, HR, LBP, NREP, TNFSF14, LRRC8C, ACAN, MT1E, LRG1, CYP4B1, ICAM1, TNS1, GALNT6, QNG1, ADGRF5, TSPAN18, ZNF281, TENM4, PLA2R1, PKNOX2, CXCL12, VMO1, GRIA1, CYP1B1, ANK3, CIDEC, KCNJ6, CD74, ST3GAL6, ABCC9, ZNF773, PDGFC, CACNG7, DPP4, ANKRD1, FLVCR2, RALA, TRARG1, TGM2, SERPING1, CXCL16, HHIP, CYGB, PDK4, TNFRSF21, SYNC, PLIN1, EFHD1, INSRR, APOL3, TENM2, SLC7A14, PTPRU, ANGPTL4, BEST1, SERPINF1, ADARB1, PTGER2, HES4, TMEM176A, DKK1, KAZALD1, PDCD1LG2, FSD1, PLAAT3, CLU, PTK2B, DGKB, CACNG8, FABP4, NPAS1, LRRC37A3, SOD3, PLXNA2, GREM1, KCNIP3, ABCA1, HMGA1, CCDC69, SLC38A4, GPR153, NGFR, ADAMTS14, FHOD3, SAA1, ID1, TNFAIP2, SYT7, CENPV, PTGES, ARHGAP44, HPSE, LRRC15, TMEM130, PLIN2, ACADVL, EFNA1
Column: 12863_2022_1027_MOESM2_ESM.xlsx-CvsD-gene_name
Caption: analysis was performed for each two comparison groups separately with biological replicates using the DESeq**2**  Additional file 2

Genes (47): NGFR, FOXD1, AMTN, PSG1, CYP4B1, LRRC15, PDGFA, PSG5, PLIN1, ADAMTS14, ADGRF5, ZBTB16, CADM3, MMP1, KLHDC7B, PSG2, FMO2, INMT, PRG4, FABP4, INSRR, PKNOX2, SYT7, BPIFB4, SERPINB2, HAS2, SPP1, MSC, CLDN11, CGB8, SAA1, CIDEC, ACAN, DAPK2, RSAD2, GALNT6, DDIT4L, COMP, QNG1, APOD, ATP1A2, EFHD1, P2RY6, TMEM130, IGFBP2, C7, TMEM158
Column: 12863_2022_Article_1027.nxml--Comparison_Group
Caption: comparison groups separately with biological replicates using the DESeq2 R package. A total of **1**  Summary statistics of the top 20 DEGs between all experimental groups studiedENSG00000175899CADM3APODH19SAA1ZBTB16ATP1A2COMPACANFMO2PSG2CGB8RSAD2LINC01173SPP1PSG1AC006305.2SERPINB2AMTNMMP1ENSG00000226145KLHDC7BAP000695.1TMEM158SYT7MSCPSG5P2RY6FOXD1PDGFATMEM130IGFBP2INSRRC7PRG4GGTLC4PDAPK2DDIT4LNGFRENSG00000170323ENSG00000184811FABP4CIDECCYP4B1BPIFB4ADGRF5INMTEFHD1PLIN1CLDN11HAS2C9orf64AC109588.1ADAMTS14SMILRAL035681.1LRRC15GALNT6PKNOX2

Genes (49): SAA1, AMTN, TMEM158, MMP1, QNG1, FOXD1, C7, PSG1, EFHD1, SPP1, PSG5, CADM3, DDIT4L, P2RY6, COMP, HAS2, TMEM130, CLDN11, SERPINB2, LRRC15, ADAMTS14, PKNOX2, A2M, BPIFB4, TRARG1, FABP4, PSG2, DAPK2, INMT, RSAD2, MSC, CIDEC, SYT7, FMO2, PRG4, PDGFA, CGB8, PLIN1, ZBTB16, APOD, ACAN, GALNT6, CYP4B1, KLHDC7B, NGFR, ADGRF5, ATP1A2, IGFBP2, INSRR
Column: 12863_2022_Article_1027.nxml--Ensembl

Paper: PMC8905835
